Paper: PMC7406676
Source: Rummagene, which extracts columns of genes from supplementary tables. Genes are given as human symbols even where the study used another organism, and not in the table's order.

Column: Data_Sheet_1.docx-1-Gene_Symbol
Caption: explore related biofunctions. The most enriched pathway was “taste transduction,” which provoked our interest (**Supplementary Table S3**)  Enriched GO and KEGG pathway (q-value< 0.05) of candidate genes  Click here for additional data file
Genes (13): CASKIN1 CLDN9 COL15A1 GABBR2 GRM4 NANS NHERF2 PACSIN1 PALM2AKAP2 RPL3L RPS2 SYNGR3 TRAF7
